Gene lists read by software from the paper's tables and supplementary files (Rummagene). Names were converted to human gene symbols, whatever the organism studied; row order is not kept.

Genes (107): PLA2G2A, DSG1, CCL4, TGFB1, GRN, CEACAM5, COL18A1, LRP6, DLL4, CSF1, PDGFB, CD44, CCL2, CXADR, TNFRSF10B, TNFRSF10A, LRP5, FGF7, COL5A1, PLXNB2, HLA-C, TGFB3, CDH1, IGF2, COL4A1, EPHB6, CXCL1, FN1, EPHB4, EFNA3, FLT1, CCL3, ICAM1, LGALS9, MDK, NOTCH2, COL15A1, PDGFA, THBS1, COL12A1, JAG1, EPHA2, FGFR1, HLA-DPA1, EFNA4, COL6A2, SIRPA, TNFSF12, TNFRSF1B, LAMP1, COL21A1, NRG2, EFNA5, CXCL8, VEGFA, FGF2, COL6A1, DSC2, COL3A1, MIF, COPA, KIT, FGFR2, COL1A1, WNT2B, SELE, LAMA3, CADM3, TNFSF10, CCR10, IDE, EFNB2, COL5A3, SEMA3E, COL27A1, COL1A2, COL4A2, SEMA4A, DSG2, HGF, NOTCH3, LAMC1, TIMP1, FFAR2, GDF11, EPHB3, ERBB4, COL9A3, TNFRSF1A, EFNA1, CEACAM6, SELP, ADRB2, TNF, SCGB3A1, EGFR, NECTIN1, SPP1, CD46, COL5A2, COL6A3, NRP1, DLL1, CD74, CADM1, NRP2, CEACAM1
Column: mmc2.xlsx-p-values-gene_a; mmc2.xlsx-significant_means-gene_a
Caption: Multimedia component 2

Genes (93): SLC7A1, NOTCH2, EFNA5, EPB41L1, CEACAM1, DSG2, DAG1, CCL23, EFNA4, RIPK1, VSIR, CCL28, CKLF, GLG1, NOTCH1, ERBB3, CADM4, CD24, COPA, CD44, EFNB1, GRN, IL6, JAG2, TNF, APP, JAG1, NECTIN4, FZD4, TNFSF10, EPHB3, KITLG, ACKR1, EPHB4, VEGFB, NECTIN3, NOTCH3, FAM3B, FLT1, EFNA3, TNFRSF12A, PTPRK, PTGER4, XPR1, FLT4, INHBB, SLC1A5, TNFRSF14, EPHA4, TNFRSF1A, FAS, HBEGF, NECTIN1, BMP6, TGFB1, EFNB2, SELE, EPHA2, FAM3C, DLL4, SEMA3C, BMP4, ADGRV1, CD1D, KDR, CADM3, VEGFA, SORL1, CADM1, MIF, CD83, IGF1R, IGF2R, BMP2, AREG, CEACAM6, IDE, TNFSF9, SEMA4C, SORT1, ERBB4, FGFR2, TGFBR3, TNFRSF1B, GDF11, PLXND1, TNFRSF10D, FGFRL1, DSC2, PTN, DSC3, CD47, PDGFRA
Column: mmc2.xlsx-p-values-gene_b; mmc2.xlsx-significant_means-gene_b
Caption: Multimedia component 2

Genes (7): SEMA3E, FLT1, NRP1, TGFB1, SEMA4A, VEGFA, EFNA1
Column: mmc4.xlsx-Figure_2d-Unnamed_5
Caption: Multimedia component 4

Genes (7): PLXND1, EPHA2, VEGFA, KDR, VEGFB, TGFBR3, FLT1
Column: mmc4.xlsx-Figure_2d-Unnamed_6
Caption: Multimedia component 4

Genes (9): FGF2, TGFB1, IGF2, EPHA2, FGF7, EGFR, PDGFA, NRP1, TNF
Column: mmc5.xlsx-Figure_2e-Unnamed_5
Caption: Multimedia component 5

Genes (9): AREG, FGFR2, EFNA4, VEGFA, TGFBR3, DAG1, PDGFRA, IGF2R, TGFB1
Column: mmc5.xlsx-Figure_2e-Unnamed_6
Caption: Multimedia component 5

Paper: PMC9483744
